Paper: PMC5186794
Source: Rummagene, which extracts columns of genes from supplementary tables. Genes are given as human symbols even where the study used another organism, and not in the table's order.

Column: Table1.DOCX-0-Gene
Caption: (cDNA). Primer pairs were synthesized by the University of Calgary Core DNA Services (Table **S1**)  Click here for additional data file
Genes (5): MFN2, OPA1, MT-ND2, MT-CYB, MFN1
